Paper: PMC10898758
Source: Rummagene, which extracts columns of genes from supplementary tables. Genes are given as human symbols even where the study used another organism, and not in the table's order.

Column: pone.0296891.s005.docx-0-Antibody_target
Genes (11): FUT4 CD55 CD68 CR2 CD27 CD36 CD44 CD2 MME PECAM1 CD14
